Source: Rummagene, which extracts columns of genes from supplementary tables. Genes are given as human symbols even where the study used another organism, and not in the table's order.

Genes (26): A2M, APOD, APOF, C1R, C3, C5, C8A, C9, CETP, CFH, CFHR5, CLEC3B, F2, FBLN1, FCGBP, FLNA, FN1, HPX, HRG, ITIH1, LOC102723407, LPA, MASP2, RAB1B, SHBG, SPP2
Column: v1.xml-Table_1-Gene_symbol

Paper: PMC7183142
